Source: Rummagene, which extracts columns of genes from supplementary tables. Genes are given as human symbols even where the study used another organism, and not in the table's order.

Genes (1350): AAK1 ABCE1 ABHD17A ABI3 ABTB1 ACAA1 ACAP1 ACAP2 ACP1 ACRBP ACSL1 ACTB ACTG1 ACTN1 ACTN4 ACTR3 ADA2 ADAM28 ADD1 ADGRE5 ADGRG1 ADH5 ADI1 ADIPOR1 ADISSP AGFG1 AHNAK AHR AKAP13 AKAP19 AKIRIN2 AKNA ANAPC16 ANKRD11 ANKRD12 ANKRD13A ANKRD36C ANKRD44 ANKRD49 ANKZF1 ANP32E ANTKMT ANXA1 ANXA4 ANXA6 AOAH AP2A1 AP2M1 APBB1IP APEX1 APMAP APOBEC3A APOBEC3C APOBEC3G APP APRT AQP9 ARB2A AREG ARF4 ARF6 ARGLU1 ARHGAP1 ARHGAP18 ARHGAP25 ARHGAP30 ARHGEF1 ARHGEF6 ARID1B ARID5A ARL2BP ARL4A ARL4C ARL5B ARL6IP4 ARL8B ARPC1B ARPC2 ARPC5L ARRB2 ASAH1 ASCL2 ASPH ATF4 ATF6B ATG2A ATM ATOSB ATP13A3 ATP1B3 ATP2B4 ATP5F1A ATP5MC1 ATP8A1 ATRX ATXN2L ATXN3 ATXN7L3B AZIN1 B2M B4GALT5 BACH1 BANK1 BASP1 BAZ2A BCL2A1 BCL2L1 BCL3 BCL6 BCL7C BDP1 BEX3 BEX4 BHLHE40 BIRC3 BLOC1S4 BLOC1S6 BLTP2 BLVRB BPTF BRD10 BSG BST1 BTF3 BTG2 BTN3A1 BTN3A2 C16orf54 C1QBP C1orf21 C1orf56 C5AR1 C5orf24 C9orf78 CA2 CA5B CALCOCO1 CALM1 CALM3 CALR CAMLG CAMTA1 CAND1 CANX CAPG CAPN15 CAPZA2 CARD19 CASP1 CASP8 CAST CAVIN2 CBX6 CBX7 CCDC12 CCDC167 CCDC85B CCDC88A CCDC88C CCL3 CCL3L1 CCL4 CCL4L2 CCL5 CCND3 CCPG1 CCR1 CCR7 CCT3 CCT7 CCZ1 CD14 CD151 CD160 CD163 CD2 CD247 CD300A CD300E CD320 CD36 CD3E CD3G CD4 CD44 CD47 CD48 CD52 CD55 CD58 CD63 CD68 CD69 CD7 CD74 CD81 CD82 CD83 CD9 CD93 CDC123 CDC14A CDC50A CDK11A CDK13 CDK2AP2 CDK5RAP2 CDKN1A CDKN1B CDKN2D CEBPD CEBPZOS CELF1 CELF2 CENATAC CENPB CEP78 CFAP97 CFLAR CHMP1B CHMP4A CHMP5 CHST12 CIITA CIRBP CKAP4 CLDND1 CLEC12A CLEC1B CLEC4E CLIC3 CLIC4 CLNS1A CLU CMC1 CMPK1 CMTM5 CNPY2 CNTRL COMMD2 COMMD3 COMMD6 COPS6 CORO1A CORO1C COX20 COX7C COXFA4 CPPED1 CPVL CR1 CRBN CREBZF CREG1 CREM CRIP1 CSF1R CSF3R CSK CSKMT CSRNP1 CST7 CTBP2 CTSA CTSB CTSC CTSD CTSL CTSS CTSW CWF19L2 CX3CR1 CXCL8 CXCR4 CXorf38 CYB561D2 CYB5R3 CYBA CYFIP2 CYTH1 DAD1 DAP DAPP1 DBI DBP DCTN2 DDB1 DDHD1 DDIT3 DDIT4 DDOST DDX17 DDX18 DDX24 DDX39B DDX3Y DDX46 DDX5 DDX6 DEDD2 DENR DGCR6L DGKZ DGLUCY DHRS1 DIDO1 DLG1 DMXL2 DNAJB14 DNAJC10 DNAJC15 DNAJC7 DNMT1 DNPEP DOCK11 DOCK2 DOCK8 DOK3 DRAM1 DSE DUS1L DUSP1 DUSP10 DUSP2 DUSP8 DYNC1H1 DYNLL1 DYRK2 E2F3 EAF1 EBP ECE1 EEF1A1 EEF1B2 EEF1D EEF2 EFCAB14 EFHD2 EGR1 EID1 EIF1 EIF1AY EIF1B EIF2S3 EIF3D EIF3E EIF3F EIF3G EIF3H EIF3I EIF3K EIF3L EIF4B EIF4G2 EIF5B ELF1 ELK3 ELL2 ELP5 EPC1 EPRS1 EPSTI1 ERAP2 ERO1B ERV3-1 ESYT1 ESYT2 ETF1 ETFA ETS1 ETS2 EVA1B EVL EXOG EXOSC6 EZH1 F13A1 F8A1 FABP5 FAM107B FAM111A FAM117A FAM177A1 FBL FBXO3 FCGR2A FCGR3A FCRL6 FERMT3 FGD2 FGFBP2 FGL2 FKBP5 FLNA FMNL1 FNBP1 FNBP4 FOS FOSB FOSL2 FOXN3 FOXO3 FPR1 FRYL FTH1 FTL FURIN FUS FYN G0S2 G3BP1 GAB3 GABARAPL1 GABARAPL2 GABPB2 GADD45A GAPDH GATA3 GBP2 GBP4 GBP5 GCA GCC2 GGA1 GIMAP4 GIMAP7 GIT2 GK5 GLG1 GLS GLUD1 GLUL GM2A GNA13 GNA15 GNAS GNG11 GNLY GNPTAB GP9 GPATCH8 GPCPD1 GPR132 GPR155 GPR183 GPR35 GPS2 GPX4 GRAP2 GRK2 GRN GSTK1 GSTO1 GSTP1 GTF2B GTF3A GTPBP6 GZMA GZMB GZMH GZMM H1-2 H1-3 H1-4 H2AC6 H2AJ H2AZ1 H3-3A H3C10 H4C3 HADHA HAGH HAVCR2 HBA1 HBA2 HBB HBEGF HCLS1 HCST HDAC1 HDDC2 HECTD1 HERC4 HEXA HEXIM1 HIF1A HIGD2A HINT1 HLA-B HLA-C HLA-DMA HLA-DMB HLA-DPA1 HLA-DPB1 HLA-DQA1 HLA-DQA2 HLA-DQB1 HLA-DRA HLA-DRB1 HLA-DRB5 HLA-F HMGA1 HMGB2 HMGN3 HMOX2 HNRNPA0 HNRNPA1 HNRNPA3 HNRNPDL HNRNPH1 HNRNPM HNRNPR HNRNPU HOPX HP1BP3 HPSE HRH2 HSP90AB1 HSP90B1 HSPA1A HSPA8 HTATSF1 ICAM1 ICAM3 ID1 ID2 IER2 IER3 IER3IP1 IER5 IFI27 IFI27L2 IFI44 IFI44L IFI6 IFIT2 IFIT3 IFITM3 IFNGR1 IFNGR2 IFRD1 IFT20 IK IKZF1 IKZF3 IL10RA IL1B IL2RB IL2RG IL32 IL4R IL6ST IMP3 INPP4A INSIG1 INTS6 IP6K1 IQGAP1 IRAK3 IREB2 IRF1 IRF3 IRF9 IRS2 ISCU ISG15 ITGA2B ITGA4 ITGAL ITGB1 ITGB2 ITGB7 ITM2B ITPA IVNS1ABP JAK1 JAML JARID2 JDP2 JMJD6 JUN JUNB JUND KANSL1 KAT6B KDELR2 KDM6B KHDC4 KLF11 KLF12 KLF2 KLRB1 KLRC2 KLRD1 KLRF1 KLRG1 KMT2A KPNB1 KRT10 LAG3 LAIR1 LAIR2 LAMTOR1 LAPTM5 LARS1 LBH LCK LCP1 LDLR LENG8 LEPROTL1 LGALS3BP LIMD2 LIMK2 LIMS1 LLGL2 LMAN2 LMNA LNPEP LPGAT1 LPP LRRC25 LRRC58 LRRC8C LSM4 LSP1 LST1 LTB LUC7L3 LY6E LY96 LYAR LYL1 LYPLAL1 LYZ MACF1 MAFB MAFF MAFG MAP1LC3B MAP3K7CL MAP4 MAPK1IP1L MAPK6 MARCKS MATK MAX MBD2 MBOAT7 MBP MCEMP1 MCUR1 MDM4 MEAF6 MED10 MED17 MEF2D MEGF9 MEPCE MGAT4B MGST1 MIA3 MIB2 MICOS13 MIF MIS18BP1 MKRN1 MLLT6 MLX MMD MPHOSPH10 MPHOSPH8 MPHOSPH9 MPIG6B MPP1 MPPE1 MRPL41 MRPS6 MS4A7 MSN MT-ATP6 MT-CO1 MT-CO3 MT-CYB MT-ND3 MT-ND4 MT-ND4L MT-ND5 MTHFD2 MTURN MVP MX1 MX2 MXD1 MXRA7 MYBL1 MYCBP2 MYH9 MYL9 MYLIP MYO1F MYO1G MYOM2 MZT2A MZT2B N4BP2L2 NAAA NABP1 NACA NAMPT NAP1L1 NARS1 NAXE NBPF19 NCBP2AS2 NCF1 NCK2 NCOA1 NCOA4 NCR3 NDUFA12 NDUFA6 NDUFAF3 NDUFAF8 NDUFB2 NDUFB7 NDUFB8 NDUFC2 NDUFS5 NELFCD NFATC2IP NFATC3 NFE2L2 NFIL3 NFKB1 NFKB2 NFKBIA NFKBID NFKBIZ NHERF1 NHLRC3 NHP2 NINJ1 NKG7 NKTR NLRP1 NLRP3 NME3 NOC2L NOP53 NOTCH2 NPC2 NPTN NR4A1 NR4A2 NRBF2 NRGN NSD1 NSD3 NT5C NT5C3A NUB1 NUCB1 NUCLEOLIN NUDCD3 NUDT2 NUP210 NUP42 NUTF2 NXT1 OASL OAZ1 OGA OGT OPTN ORMDL1 OSER1 OSM OST4 OTUB1 OXA1L P2RX1 P2RY13 PA2G4 PABPN1 PAIP2 PAK2 PARK7 PARP1 PARVB PATL2 PAXX PBXIP1 PCBP2 PCM1 PCMTD1 PCSK7 PDCD2 PDE4B PDE4D PDIA6 PDK4 PDLIM1 PDLIM2 PDLIM7 PEBP1 PER1 PF4 PFDN5 PFKFB3 PGD PGLS PGP PGRMC1 PHACTR1 PHB2 PHF20L1 PIK3R1 PIM3 PIN1 PIP4K2A PIP4P2 PITPNC1 PKM PKN1 PLAAT3 PLAAT4 PLAC8 PLAUR PLBD1 PLCB1 PLEKHA1 PLIN2 PLIN3 PLK3 PLPP5 PLSCR1 PMAIP1 PNISR PNKP PNN PNP POFUT4 POLR2B POLR2E POLR2G POLR2L POLR3GL POMP POP5 PPBP PPIB PPIF PPM1G PPP1CA PPP1CB PPP1R15A PPP1R7 PPP2R5C PRDM2 PRDX6 PRF1 PRH1 PRKAR2B PRKCH PRKDC PRMT2 PRP4K PRPF8 PRR5 PRR7 PRSS23 PSAP PSMA5 PSMC5 PSME1 PSME2 PTAR1 PTGER4 PTGES3 PTGS1 PTGS2 PTK2B PTMS PTPN18 PTPN2 PTPN4 PTPRC PTPRE PYGL PYHIN1 PYURF QPCT QSOX1 R3HDM2 R3HDM4 RAB11A RAB11FIP1 RAB1A RAB20 RAB21 RAB31 RAB32 RAB37 RAB8A RABGAP1L RAC1 RAC2 RACK1 RAP1A RAP1GAP2 RAP2B RASAL3 RASGEF1B RASGRP1 RBBP4 RBBP7 RBL2 RBM25 RBM3 RBM39 RBM4 RBM47 RBM6 RBP7 RBPJ RBX1 RCSD1 RECQL RELB REPIN1 REST RETREG2 RFC1 RGCC RGS1 RGS10 RGS18 RGS19 RGS2 RHEB RHOC RILPL2 RIOK3 RIPOR2 RIT1 RNASE2 RNF11 RNF115 RNF125 RNF126 RNF144B RNF166 RNF19B RNF213 RNF216 RNF24 RNPC3 RNPS1 RORA RPA2 RPL10 RPL10A RPL11 RPL12 RPL13 RPL13A RPL14 RPL15 RPL17 RPL18 RPL18A RPL19 RPL21 RPL22 RPL23 RPL23A RPL24 RPL26 RPL27 RPL27A RPL29 RPL3 RPL30 RPL31 RPL32 RPL34 RPL35 RPL35A RPL36 RPL36A RPL37 RPL37A RPL38 RPL39 RPL4 RPL41 RPL5 RPL6 RPL7 RPL7A RPL8 RPL9 RPLP0 RPLP1 RPLP2 RPS10 RPS11 RPS12 RPS14 RPS15 RPS15A RPS16 RPS17 RPS18 RPS19 RPS2 RPS20 RPS21 RPS23 RPS24 RPS25 RPS27 RPS27A RPS28 RPS29 RPS3 RPS3A RPS4X RPS4Y1 RPS5 RPS6 RPS6KA1 RPS6KA5 RPS7 RPS8 RPS9 RPSA RSL1D1 RSRP1 RSU1 RUFY1 RWDD1 RYBP S100A12 S100A4 S100A8 S100A9 S1PR4 SAMD3 SAMHD1 SAMSN1 SAT1 SC5D SCAF11 SCAF4 SDCBP SDF2L1 SEC11A SELENOS SELL SELPLG SERF2 SERPINB1 SERPINB9 SERTAD1 SET SF1 SF3B1 SF3B2 SFI1 SFSWAP SFT2D1 SFT2D2 SGK1 SH2D2A SH3BGRL SH3BP1 SH3KBP1 SHPRH SIGIRR SIPA1 SIRAL2 SIRPA SIRT7 SKAP1 SKAP2 SKIL SLA SLA2 SLAMF7 SLC11A1 SLC24A4 SLC25A37 SLC25A42 SLC25A45 SLC25A5 SLC25A6 SLC2A3 SLC2A4RG SLC31A2 SLC38A2 SLC39A3 SLC43A2 SLC44A2 SLC4A7 SLC66A2 SLC66A3 SLC71A2 SLC75A1 SLC7A5 SLFN5 SMAD7 SMARCA2 SMARCC2 SMARCE1 SMC1A SMC5 SMIM3 SNCA SNN SNRNP200 SNRPB SNRPD3 SNRPN SNX9 SOCS1 SOCS3 SOD2 SORL1 SPARC SPCS1 SPCS2 SPG7 SPN SPOCK2 SPON2 SPRTN SPSB3 SPTAN1 SQLE SQOR SQSTM1 SRGN SRP72 SRPK2 SRRM1 SRSF11 SRSF5 SRSF7 SS18L2 SSBP1 SSBP4 SSNA1 SSR2 SSR4 STARD4 STIM2 STING1 STK10 STK38 STK4 STMN3 STOM STUB1 STXBP2 SUB1 SUGP2 SULT1A1 SUMF2 SUN2 SUPT16H SWAP70 SYNE1 SYNE2 SYNGR1 SYNJ2 SYTL1 SYTL3 TAF15 TAGLN2 TALDO1 TAMALIN TANK TAP2 TAPBP TASOR TBC1D10C TBC1D15 TBCB TBCC TBPL1 TBX21 TCF25 TCF7 TCOF1 TENT5A TENT5C TERF1 TFDP2 TGFB1 TGFBR3 TGOLN2 THAP11 THBS1 THRAP3 TIGIT TIMP1 TLE3 TLE5 TLN1 TLR2 TLR4 TMA7 TMBIM1 TMBIM6 TMC6 TMC8 TMCO1 TMED2 TMED4 TMED9 TMEM109 TMEM123 TMEM160 TMEM176B TMEM203 TMEM230 TMEM40 TMEM50B TMEM70 TMEM80 TMEM91 TMSB10 TMX4 TNF TNFAIP3 TNFRSF13C TNFRSF14 TNFSF12 TNRC6B TOMM7 TOP1 TPM1 TPM4 TPR TPT1 TRA2B TRAF3IP3 TRAPPC10 TRAPPC6A TREM1 TREML1 TRIB1 TRIM44 TRIM56 TRIM8 TRMT6 TRPV2 TSC2 TSC22D1 TSC22D3 TSEN54 TSN TSPAN33 TSR3 TTC14 TTC3 TTC38 TUBA1C TUBA4A TUBB1 TUBB4B TUFM TXK TXNIP TYROBP U2AF1 U2SURP UBA52 UBALD2 UBAP1 UBC UBE2E3 UBE2H UBE2J1 UBE2R2 UBL5 UBR2 UBTF UCP2 UFC1 UNC119 UQCRB UQCRH URI1 USP28 UTRN UTS2 VAMP2 VAMP8 VCAN VPS13C VPS28 VPS35 VPS36 VPS51 WARS1 WAS WDFY2 WDR54 WIPF1 WIPI1 XCL2 XPC XPNPEP1 XPO1 XRCC5 XRRA1 YBX1 YBX3 YPEL5 YWHAB YWHAE YWHAH ZAP70 ZBP1 ZBTB20 ZBTB38 ZBTB43 ZBTB44 ZBTB7A ZC3H12A ZC3H13 ZC3H18 ZEB2 ZFAND5 ZFC3H1 ZFP36 ZNF207 ZNF224 ZNF267 ZNF274 ZNF32 ZNF331 ZNF44 ZNF652 ZRANB2 ZRSR2 ZYX
Column: 41467_2023_37432_MOESM13_ESM.xlsx-Fig-4i-Normal_vs_COVID_GSE149689

Genes (1154): AARSD1 ABHD14B ABL1 ACAA1 ACAN ACE2 ACP6 ACTN4 ACVRL1 ADA ADAM15 ADAM22 ADAM23 ADAM8 ADAMTS13 ADAMTS15 ADGRE2 ADGRE5 ADGRG1 ADGRG2 ADM AFP AGER AGR2 AGR3 AGRP AHCY AIF1 AIFM1 AIMP1 AKR1B1 AKT1S1 ALCAM ALDH1A1 ALDH3A1 ALPP AMBP AMIGO2 AMN ANG ANGPT1 ANGPT2 ANGPTL1 ANGPTL3 ANGPTL4 ANGPTL7 ANPEP ANXA1 ANXA10 ANXA11 ANXA4 AOC1 AOC3 APBB1IP APEX1 APLP1 APOM APP AREG ARG1 ARHGAP1 ARHGAP25 ARHGEF12 ARNT ARSA ARSB ARTN ASAH2 ASGR1 ATG4A ATP6AP2 ATP6V1D ATP6V1F AXIN1 AXL AZU1 B4GALT1 B4GAT1 BACH1 BAG6 BAMBI BANK1 BCAM BCAN BCL2L11 BCR BGN BID BIRC2 BLVRB BMP4 BMP6 BOC BRK1 BST1 BST2 BTC BTN3A2 C1QA C1QTNF1 C2 CA1 CA12 CA13 CA14 CA2 CA3 CA4 CA5A CA6 CA9 CADM3 CALCA CALCOCO1 CALR CAMKK1 CANT1 CAPG CARHSP1 CASP2 CASP3 CASP8 CBL CBLN4 CCDC80 CCL11 CCL13 CCL14 CCL15 CCL16 CCL17 CCL18 CCL19 CCL2 CCL20 CCL21 CCL23 CCL24 CCL25 CCL27 CCL28 CCL3 CCL4 CCL5 CCL7 CCL8 CCN1 CCN3 CCN4 CCT5 CD109 CD160 CD163 CD164 CD177 CD1C CD200 CD200R1 CD207 CD209 CD22 CD244 CD27 CD274 CD28 CD2AP CD300C CD300E CD300LF CD300LG CD302 CD33 CD38 CD4 CD40 CD40LG CD46 CD48 CD5 CD58 CD59 CD6 CD63 CD69 CD70 CD74 CD79B CD83 CD84 CD8A CD93 CD99L2 CDC27 CDCP1 CDH1 CDH15 CDH17 CDH2 CDH3 CDH5 CDH6 CDHR2 CDHR5 CDKN1A CDNF CDON CDSN CEACAM1 CEACAM3 CEACAM5 CEACAM8 CERT1 CES1 CES2 CETN2 CFC1 CFHR5 CGA CGB3 CHI3L1 CHIT1 CHL1 CHRDL2 CKAP4 CLEC10A CLEC11A CLEC14A CLEC1A CLEC1B CLEC4A CLEC4C CLEC4D CLEC4G CLEC5A CLEC6A CLEC7A CLIP2 CLMP CLSPN CLSTN1 CLSTN2 CLSTN3 CLUL1 CNDP1 CNPY2 CNTN1 CNTN2 CNTN4 CNTN5 CNTNAP2 COCH COL18A1 COL1A1 COL4A1 COL9A1 COLEC12 COMP COMT CPA1 CPA2 CPB1 CPE CPM CPVL CPXM1 CR2 CRADD CRELD2 CRH CRHBP CRIM1 CRIP2 CRIPTO CRISP2 CRKL CRNN CRTAC1 CRTAM CRX CSF1 CSF2RA CSF3 CSNK1D CST3 CST5 CST6 CSTB CTF1 CTRC CTSC CTSD CTSF CTSH CTSL CTSO CTSS CTSV CTSZ CX3CL1 CXADR CXCL1 CXCL10 CXCL11 CXCL12 CXCL13 CXCL14 CXCL16 CXCL17 CXCL5 CXCL6 CXCL8 CXCL9 DAB2 DAG1 DAPP1 DCBLD2 DCN DCTN1 DCTN2 DCTPP1 DDAH1 DDC DDR1 DECR1 DEFA1 DEFB4A DFFA DGKZ DIABLO DKK1 DKK3 DKK4 DKKL1 DLK1 DLL1 DNAJB1 DNER DPEP1 DPEP2 DPP10 DPP4 DPP6 DPP7 DRAXIN DRG2 DSC2 DSG3 DSG4 DUSP3 ECE1 EDA2R EDAR EDIL3 EFEMP1 EFNA4 EGF EGFL7 EGFR EGLN1 EIF4B EIF4EBP1 EIF4G1 EIF5A ELOA ENAH ENG ENO2 ENPP2 ENPP7 ENTPD2 ENTPD5 ENTPD6 EPCAM EPHA10 EPHA2 EPHB4 EPHB6 EPO ERBB2 ERBB3 ERBB4 ERBIN EREG ERP44 ESAM ESM1 EZR F11 F11R F2R F7 FABP2 FABP4 FABP9 FADD FAM3B FAM3C FAP FAS FASLG FBP1 FCAR FCER2 FCGR2A FCGR2B FCGR3B FCN2 FCRL1 FCRL2 FCRL3 FCRL5 FCRL6 FCRLB FES FETUB FGF19 FGF2 FGF21 FGF23 FGF5 FGFBP1 FGFR2 FGR FHIT FKBP1B FKBP4 FKBP5 FKBP7 FLI1 FLRT2 FLT1 FLT3 FLT3LG FLT4 FOLR1 FOLR2 FOLR3 FOSB FOXO1 FOXO3 FRZB FST FSTL3 FUCA1 FURIN FUS FUT3 FUT8 FXYD5 GAL GALNT10 GALNT2 GALNT3 GALNT7 GAMT GAS6 GBP2 GCG GCNT1 GDF15 GDF2 GDNF GFER GFRA1 GFRA2 GFRA3 GGA1 GGT5 GH1 GH2 GHRL GKN1 GLB1 GLO1 GLRX GNLY GOPC GP1BA GP6 GPA33 GPC1 GPNMB GRAP2 GRN GSAP GSTP1 GUSB GZMA GZMB GZMH HAGH HAO1 HAVCR1 HAVCR2 HBEGF HBQ1 HCLS1 HDGF HEXA HEXIM1 HGF HLA-E HMBS HMOX1 HMOX2 HNMT HPGDS HS3ST3B1 HS6ST1 HSD11B1 HSP90B1 HSPB1 HSPB6 HSPG2 HTRA2 ICA1 ICAM1 ICAM2 ICAM3 ICAM4 ICAM5 ICOSLG IDUA IFI30 IFNG IFNGR1 IFNGR2 IFNL1 IFNLR1 IGF1R IGF2R IGFBP1 IGFBP2 IGFBP3 IGFBP6 IGFBP7 IGFBPL1 IGSF3 IKBKG IKZF2 IL10 IL10RA IL10RB IL12A IL12B IL12RB1 IL13 IL13RA1 IL15 IL15RA IL16 IL17A IL17C IL17D IL17F IL17RA IL17RB IL18 IL18BP IL18R1 IL1A IL1B IL1R1 IL1R2 IL1RN IL2 IL20 IL20RA IL22RA1 IL24 IL27 IL2RA IL2RB IL32 IL33 IL33R IL36R IL3RA IL4 IL4R IL5 IL5RA IL6 IL6R IL7 IL7R ILKAP IMPA1 ING1 INHBC INPP1 INPPL1 IQGAP2 IRAG2 IRAK1 IRAK4 IRF9 ISLR2 ITGA11 ITGA5 ITGA6 ITGAM ITGAV ITGB1 ITGB1BP1 ITGB1BP2 ITGB2 ITGB3 ITGB5 ITGB6 ITGB7 ITM2A JAM2 JCHAIN JUN KAZALD1 KDR KIFBP KIR2DL3 KIR3DL1 KIRREL2 KIT KITLG KLB KLK10 KLK11 KLK12 KLK13 KLK14 KLK4 KLK6 KLK8 KLRD1 KPNA1 KRT19 KYAT1 KYNU L1CAM LACTB2 LAG3 LAIR1 LAIR2 LAMA4 LAMP3 LAP3 LAT LAT2 LAYN LCN2 LDLR LEP LEPR LGALS1 LGALS3 LGALS4 LGALS7 LGALS8 LGALS9 LGMN LHB LIF LIFR LILRA5 LILRB1 LILRB2 LILRB4 LILRB5 LPL LRIG1 LRP1 LRP11 LRPAP1 LRRN1 LSP1 LTA LTA4H LTBP2 LTBR LXN LY75 LY9 LYAR LYN LYPD1 LYPD3 LYVE1 MAD1L1 MAEA MAGED1 MANF MANSC1 MAP2K6 MAP4K5 MAPT MARCO MASP1 MATN2 MATN3 MAX MB MBL2 MCFD2 MCL1 MDGA1 MDK MEGF9 MEP1B MEPE MERTK MESD MET METAP1 METAP1D METAP2 METRNL MFAP5 MFGE8 MGMT MIA MICA MIF MILR1 MLN MME MMP1 MMP10 MMP12 MMP2 MMP3 MMP7 MMP9 MOG MPO MRC2 MSLN MSMB MSR1 MSTN MUC16 MVK MYO9B MYOC NAA10 NAAA NADK NAMPT NBL1 NBN NCAM1 NCAN NCF2 NCLN NCR1 NCS1 NDRG1 NECTIN2 NECTIN4 NEFL NELL1 NF2 NFATC1 NFATC3 NFKBIE NGF NID1 NID2 NINJ1 NMNAT1 NOMO1 NOS3 NOTCH1 NOTCH3 NPDC1 NPM1 NPPB NPPC NPTXR NPY NQO2 NRCAM NRP1 NRP2 NRTN NT5C3A NT5E NTF4 NTRK2 NTRK3 NUB1 NUCB2 NUDT5 NXPH1 OLR1 OMD OMG OPTC OSCAR OSM OSMR P4HB PADI2 PAEP PAG1 PAK4 PAM PAMR1 PAPPA PARK7 PARP1 PCDH1 PCDH17 PCOLCE PCSK9 PDCD1 PDCD1LG2 PDGFA PDGFB PDGFC PDGFRA PDGFRB PDP1 PEAR1 PEBP1 PECAM1 PFDN2 PFKM PGF PGLYRP1 PHOSPHO1 PI3 PIGR PIK3AP1 PILRA PILRB PLA2G10 PLA2G4A PLA2G7 PLAT PLAU PLAUR PLIN1 PLTP PLXDC1 PLXNA4 PLXNB1 PLXNB2 PLXNB3 PMVK PODXL PODXL2 PON2 PON3 PPIB PPM1B PPP1R2 PPP1R9B PPP3R1 PPY PRCP PRDX1 PRDX3 PRDX5 PRDX6 PREB PRELP PRKAB1 PRKCQ PRKRA PROC PROK1 PRSS2 PRSS27 PRSS8 PRTFDC1 PRTG PRTN3 PSG1 PSIP1 PSMA1 PSMD9 PSME1 PSPN PTH1R PTK7 PTN PTP4A1 PTPN1 PTPN6 PTPRF PTPRJ PTPRM PTPRS PTS PTX3 PVALB PVR PXN QDPR QPCT RAB6A RARRES1 RARRES2 RASA1 RASSF2 RBKS RCOR1 REG1A REG3A REG4 RELT REN RET RETN RFNG RGMA RGMB RGS8 RIGI RNASE3 RNF31 ROBO1 ROBO2 ROR1 RP2 RPS6KB1 RRM2B RSPO1 RSPO3 RTN4R S100A11 S100A12 S100A16 S100A4 S100P SAA4 SCAMP3 SCARA5 SCARB2 SCARF1 SCARF2 SCG2 SCGB1A1 SCGB3A1 SCGB3A2 SCGN SCLY SDC1 SDC4 SELE SELL SELP SELPLG SEMA3F SEMA4C SEMA7A SEPTIN9 SERPINA12 SERPINA5 SERPINA7 SERPINA9 SERPINB6 SERPINB8 SERPINE1 SEZ6L SEZ6L2 SFRP1 SFTPA1 SFTPD SH2B3 SH2D1A SIGLEC1 SIGLEC10 SIGLEC6 SIGLEC7 SIGLEC9 SIRPA SIRPB1 SIRT2 SIRT5 SIT1 SKAP1 SLAMF1 SLAMF7 SLAMF8 SLITRK2 SLITRK6 SMAD1 SMAD5 SMOC1 SMOC2 SMPD1 SNAP23 SNAP29 SNCG SOD1 SOD2 SORCS2 SORT1 SOST SPARC SPARCL1 SPINK1 SPINK4 SPINK5 SPINT1 SPINT2 SPOCK1 SPON1 SPON2 SPP1 SPRY2 SRC SRP14 SRPK2 SSC4D ST3GAL1 ST6GAL1 STAMBP STC1 STIP1 STK4 STX16 STX6 STX8 STXBP3 SULT1A1 SULT2A1 SUMF2 TACC3 TACSTD2 TAFA5 TANK TBCB TBL1X TCL1A TCL1B TCN2 TDRKH TEK TF TFF2 TFF3 TFPI TFPI2 TGFA TGFB1 TGFBI TGFBR2 TGFBR3 TGM2 THBS2 THBS4 THOP1 THPO THY1 TIE1 TIGAR TIMD4 TIMP1 TIMP4 TINAGL1 TLR3 TMPRSS15 TMPRSS5 TMSB10 TNC TNF TNFAIP8 TNFRSF10A TNFRSF10B TNFRSF10C TNFRSF11A TNFRSF11B TNFRSF12A TNFRSF13B TNFRSF13C TNFRSF14 TNFRSF19 TNFRSF1A TNFRSF1B TNFRSF21 TNFRSF4 TNFRSF6B TNFRSF9 TNFSF10 TNFSF11 TNFSF12 TNFSF13 TNFSF13B TNFSF14 TNNI3 TNR TNXB TOP2B TP53 TPMT TPP1 TPPP3 TPSAB1 TPT1 TRAF2 TREM1 TREML2 TRIM21 TRIM5 TSHB TSLP TUBGCP5 TXLNA TXNDC15 TXNDC5 TYMP TYRO3 UBAC1 UBE2F ULBP2 UMOD UNC5C USO1 USP8 VAMP5 VASH1 VASN VAT1 VCAM1 VCAN VEGFA VEGFD VIM VMO1 VPS37A VPS53 VSIG2 VSIG4 VSTM1 VWA1 VWC2 VWF WAS WASF1 WASF3 WFDC2 WFIKKN1 WFIKKN2 WIF1 WNT9A WWP2 XCL1 XG XPNPEP2 YES1 YTHDF3 ZBTB16 ZBTB17
Column: 41467_2023_37432_MOESM5_ESM.xlsx-1c-Unnamed_0
Caption: three males between 25 to 38 years old over a 10-week period (Supplementary Fig. **1a**)  Supplementary Data 1

Genes (96): ACTL6A AHSA1 AIF1 AIFM1 CCL5 CD74 CD8A CDCA5 CENPN CISD1 CMSS1 CSE1L CST7 CTSS DDX5 EBNA1BP2 EEF1A1 EIF2AK2 ERLEC1 FABP5 FBXO9 FCGR3A FKBP5 FOS FOSB FTH1 FTL FYB1 GAK GNLY GZMB H2AZ1 H3-3A HCFC1 HLA-DQB1 HLA-DRA HLA-DRB1 HLA-DRB5 HNRNPA2B1 IFI27 IFI44 IFI44L IFI6 IFIT3 IFITM1 IRF7 ISG15 ISG20 JCHAIN JUN JUNB JUND LBR LST1 LY6E MIA3 MICOS10 MRPL23 MRPL33 MS4A1 MX1 MX2 MYL12A MYOM2 NAP1L1 NBPF14 NBPF26 NUDT22 OAS1 PABPC3 PARP9 PFN1 POLR2F PPIA PPIB PTPRC RANGRF S100A11 S100A4 S100A6 SAT1 SEC61B SLC25A36 SRSF5 SRSF6 TBL1XR1 TMSB10 TMSB4X TNFRSF1B TPT1 TRMT112 UBB UBC XAF1 YRDC ZWILCH
Column: 41467_2023_37432_MOESM11_ESM.xlsx-7a-Gene
Caption: or down-regulated genes over time (adjusted p < 0.05 and slope magnitude >0.1, Fig. **7a**)  Supplementary Data 7

Genes (15): BANK1 C1orf54 CD79A CLEC9A CST3 DDX3Y EIF1AY FCER2 HLA-DRA IRF8 LILRA4 RPL36A RPS26 RPS4Y1 UTY
Column: 41467_2023_37432_MOESM7_ESM.xlsx-3d-Gene_symbol
Caption: and labeled them to 31 different cell types using Seurat level2 labelling16 (Supplementary Fig. **3a**)  Supplementary Data 3

Genes (15): CCL18 FOSL2 GSTM1 GTF2IRD2 IFI30 IL2RB KANSL1 KLF4 MS4A1 NPIPB3 PRF1 RHD SPIB TARP ZNF705D
Column: 41467_2023_37432_MOESM7_ESM.xlsx-3f-Gene_symbol
Caption: and labeled them to 31 different cell types using Seurat level2 labelling16 (Supplementary Fig. **3a**)  Supplementary Data 3

Genes (96): AASDHPPT AGO3 AHCYL1 AHSA1 ALDH9A1 ASNSD1 ATXN2 BMS1 C16orf54 C1orf35 CCNL2 CFAP298 CHCHD1 CHLSN CHORDC1 COA4 COPB1 CSKMT CTR9 CWC22 CXCR4 DDIT4 DEMA1 DHX30 DNAJA1 DTX3L DUSP1 DUSP2 ECI2 EIF2S1 EIF4E EMG1 ERGIC2 FAM13B FKBP5 FMC1 FOS FOSB FSAF1 GADD45B GBP1 GPATCH11 HBS1L HSBP1 HSPH1 IL27RA JUN KLF9 KMT5B LYSMD2 MED11 MOB4 MPLKIP MRPL16 MRPL19 MRPS18C MRPS31 NDUFA8 NFKBIZ NGDN NOB1 NR1H2 NRBF2 NUP50 NXT1 ODC1 OSER1 PCID2 PCIF1 PIM3 PPP1R15A RAB10 RANBP2 RBM38 RDH11 SAMD9L SDF2 SNRNP40 SPOP ST6GAL1 STAT1 TAF11 TAGAP TNFAIP3 TNFSF10 TSLIG2 TSPYL2 TTC32 TXNDC9 UTP3 WDR74 XTBD1 YAF2 ZNF622 ZNF688 ZNRD2
Column: 41467_2023_37432_MOESM7_ESM.xlsx-3h-Gene_symbol
Caption: and labeled them to 31 different cell types using Seurat level2 labelling16 (Supplementary Fig. **3a**)  Supplementary Data 3

Genes (26): ACTB B2M EEF1A1 FTH1 FTL GAPDH MT-CO1 RPL10 RPL11 RPL13 RPL19 RPL30 RPL32 RPL34 RPL41 RPLP1 RPS12 RPS14 RPS18 RPS23 RPS27 RPS27A RPS3A RPS8 TMSB4X TPT1
Column: 41467_2023_37432_MOESM7_ESM.xlsx-3j-Gene_symbol
Caption: and labeled them to 31 different cell types using Seurat level2 labelling16 (Supplementary Fig. **3a**)  Supplementary Data 3

Paper: PMC10041512 (part 2 of 2)
